Paper: PMC12681489 (part 2 of 3)
Gene lists read by software from the paper's tables and supplementary files (Rummagene). Names were converted to human gene symbols, whatever the organism studied; row order is not kept.

Column: 12035_2025_5420_MOESM4_ESM.xlsx-UKB-b-6358_eQTL-probeID
Genes (834): RDH14, PDSS1, HADHA, GATM, PTRH2, METAP1D, MRPL34, MTX3, CHCHD7, APEX1, VDAC2, MRPL4, NSUN4, RARS2, ALDH5A1, NTHL1, CDK5RAP1, MRPL24, ACSM3, RHOT1, PNPT1, NIPSNAP3B, ATAD1, TFB2M, RSAD1, MIEF1, MRPL52, NDUFA6, PAICS, MCL1, PDPR, CRY1, FHIT, GATC, COX19, GOT2, ETFA, ETHE1, ARL2, SFXN2, AGMAT, GPD2, SUOX, ACSS1, DNLZ, TMEM205, COQ4, NDUFAF2, FDXR, PIF1, TK2, BOLA3, NNT, ACADS, ADCK5, AKAP10, NUDT19, MTX2, BNIP3, NDUFC1, YRDC, RFK, MRPL37, AK2, TXNRD2, SLC25A19, GUK1, PICK1, UQCRQ, UQCC2, PTGR3, NARS2, VARS2, PANK2, COASY, SLC25A24, NSUN2, D2HGDH, DCXR, PCK2, MFF, YME1L1, HIGD1A, COX20, MRPL53, COXFA4, SLC25A25, CHPT1, PDK4, HADH, TFAM, MRPL55, MISO1, COX4I1, ALDH7A1, MRPL2, STOM, CAT, FTH1, MALSU1, DHRS4, ANGEL2, DECR1, GSTK1, MRPL39, ACOT2, SLC25A38, ACSF3, EXOG, POLG2, SOD1, ACP6, SCO1, TIMM44, BBC3, IMMT, PRDX2, MGME1, CYCS, MARS2, IMMP2L, CPT1C, PARL, MRPS24, PCCA, MRPS15, CHCHD6, RMND1, OGG1, SLC25A42, GPX1, ALDH2, MRPS34, XPNPEP3, MRPL19, COA5, ATPAF1, MTRFR, NDUFB10, SLC25A3, TRAP1, BDH1, MTFR1L, OXR1, SPG7, KGD4, COQ10A, TMEM14C, COX6B2, ALDH1B1, OGDH, DHODH, ECH1, ADCY10, TMEM65, GPAM, PRSS35, VWA8, HSD17B8, TMEM177, PYCR2, COA4, MRPS33, AMT, PLD6, FASTKD2, ENDOG, OXCT2, CMPK2, SDHAF1, IDH3A, MIMS1, SARS2, NDUFB5, MOCS1, NDUFAF5, TRMT5, MUTYH, ECI2, CHCHD4, NDUFA13, BCKDHA, NGRN, ALDH9A1, SLC25A51, MDH2, PINK1, NIT1, SDR39U1, CYP27A1, RPIA, NDUFA2, C1QBP, MTG2, MRPL14, NDUFS4, FBXL4, HAGH, NDUFV2, BOK, MTHFD2, NDUFAF4, MFN2, ECHDC3, COQ5, RAB24, TIMM10B, SIRT5, PHB1, DNAJC30, CCDC127, LAP3, CRLS1, SLC25A11, YARS2, BNIP3L, TAMM41, MRPL38, LACTB2, PHYH, MICU1, RDH13, COQ7, COX10, MGST3, ACSF2, OXA1L, ABHD10, ALKBH1, FASN, MRPL32, MMAA, COX6C, BCL2L2, ISOC2, ADCK1, ATAD3A, ABHD11, SLC25A29, DUT, ABCB8, ACADSB, MTHFS, ACACB, BCL2L11, MRPL49, AK4, MPV17L2, SHMT2, FPGS, STX17, TSTD1, AGPAT4, BCO2, GLYCTK, HIGD2A, COQ10B, MTHFD2L, TIMM17A, PPM1K, BCKDK, ABAT, ALDH4A1, TIMM9, GSR, SLC25A35, SMIM8, MTIF2, CASP8, ACAA2, MRPS17, BCL2L1, CYB5R3, OXSM, ABCD2, OCIAD2, PRDX5, MRPS16, ACSL1, MTPAP, MMAB, CROT, SLC25A28, SDHA, PARS2, GRSF1, SDHC, PAM16, SLC25A27, MIPEP, ACSS3, FASTKD1, PMAIP1, PHB2, DHRS7B, LARS2, FOXRED1, MMADHC, EHHADH, MTO1, NUDT6, SPHK2, RMDN1, COX5A, C15orf61, CHCHD10, NUDT8, GLUD1, METTL15, ACLY, METTL17, MECR, SUCLG1, NME4, EPHX2, SETD9, DLD, MRPL10, FARS2, PDP1, SERAC1, MRPS9, CPT2, PET100, UQCRC1, ACAT1, PTGES2, POLRMT, C6orf136, MTFMT, NDUFA9, HSD17B4, DNAJC15, CYC1, ALDH6A1, COX17, DMPK, SLC25A1, METTL5, AKR7A2, SFXN1, AHCYL1, TXN2, EFHD1, IBA57, RTN4IP1, MRPS7, HADHB, COQ2, NLRX1, LYPLAL1, CLPX, ATPAF2, POLB, CEP89, POLDIP2, TCAIM, TOP1MT, SIRT4, TIMM22, EARS2, NDUFA8, ADCK2, PMPCB, ELAC2, HDHD3, COX11, NDUFA12, MTFP1, AKAP1, PGAM5, HEMK1, MSRA, NDUFB8, DARS2, ALDH18A1, LYRM2, GLRX2, PDHX, TOMM20, MRPL21, CLPB, ALDH3A2, CPT1B, NSUN3, MTFR1, ISCU, C8orf82, COQ3, CHDH, NFU1, MTCH2, MRPL43, CHCHD3, PPA2, AK3, OPA1, AGK, DHRS1, GRHPR, MAVS, TOMM34, PCCB, ACAD8, GFER, GRPEL2, FECH, MSRB2, TRMT10C, ALAS1, ACADM, ACAA1, GPT2, USP30, LIPT2, ACSL6, NDUFS2, PUS1, ADHFE1, HIBCH, MRPL22, GLOD4, ETFB, SFXN4, SPIRE1, HSDL2, QRSL1, ME2, ACOT13, TIMMDC1, ACAD10, SLC8B1, SLC25A44, SLC25A36, COX6B1, BLOC1S1, POLG, SLC25A41, FIS1, HSDL1, MCCC1, COQ9, DNAJC4, TOMM22, MIMS2, NDUFC2, NDUFB7, AFG3L2, BIK, AARS2, MRPL15, TMEM186, OAT, ECHDC2, HINT1, NIPSNAP3A, CASP3, ERAL1, ECHDC1, TIMM21, ARF5, ACAD9, PNKD, COA7, SPTLC2, FAHD1, PTPMT1, LETMD1, IDH3B, LIAS, GLDC, TIMM13, SNAP29, NME3, MRPL48, MRPS18A, AURKAIP1, NDUFS1, TSFM, PRELID1, COX15, NIPSNAP1, NDUFS5, DCAKD, SLC25A40, QDPR, TRMU, CKMT2, EXD2, GUF1, STOML2, COX16, SYNJ2BP, LETM2, TRIT1, AIFM3, SLC25A34, MPC1, MSRB3, GLRX5, THNSL1, MRPL13, GLS, ACOT7, PPOX, TFB1M, HSPE1, THG1L, OSBPL1A, COX8A, ATAD3B, TRIAP1, MTRF1, GLS2, COX7A2L, KMO, NDUFA5, SUGCT, MRPS6, AMACR, ABCD3, NAGS, LRPPRC, BID, BCL2L13, OCIAD1, CYP24A1, BCL2A1, STYXL1, PPTC7, SIRT3, DGUOK, SLC25A4, CHCHD2, SLC25A23, GFM1, PTCD2, BAX, AUH, RBFA, NDUFAF7, SMIM20, MRPS30, RPUSD3, HTATIP2, OXNAD1, UQCRC2, MCCC2, PRDX3, DTYMK, SUCLA2, MRPS11, NDUFV3, LYRM7, SDSL, GRPEL1, GDAP1, ECHS1, LACTB, CBR4, NDUFB6, TST, AASS, MRPL1, NDUFAB1, SFXN3, ALKBH7, SLC25A15, PISD, ETFDH, GCDH, WARS2, CYB5B, MFN1, BCAT2, BOLA1, OXCT1, LYRM1, DDX28, LYPLA1, DIABLO, CPT1A, UCP3, BCS1L, SFXN5, PDSS2, MRPL12, NDUFS8, SLC25A39, LYRM9, MRPL16, PUSL1, MRPS22, METTL8, MRPS35, MRPL20, NME6, PRDX6, PNPLA8, TIMM10, METTL4, GPAT2, PCBD2, MRPL33, SCP2, ASPNAT, NIF3L1, TIMM50, IFI27, RNASEH1, THEM4, MTCH1, SLC25A16, MRPL54, DNA2, PTCD1, PDHB, PDE2A, MGST1, CCDC90B, LIG3, TOMM40L, TOMM5, CRYZ, DBT, DLAT, ECI1, MPC2, NDUFA3, GOLPH3, RPUSD4, MUL1, NMNAT3, CARS2, ARMC10, FASTK, MRPS23, GTPBP3, SMDT1, SAMM50, SLC25A26, DBI, TXNRD1, TEFM, NDUFAF3, DUS2, PNPO, NBR1, COA1, SLC25A32, TIMCC, CHCHD5, TMEM126B, PTCD3, CRAT, DHTKD1, HEBP1, MRPL36, FXN, PDK1, GPX4, ISCA2, PMPCA, DAP3, LYRM4, IVD, PDF, MRPL9, NDUFB9, TMEM70, NDUFB1, LONP1, MRPL40, PITRM1, ME3, COMT, ACOT11, PRIMPOL, MRPL51, MPST, LDHD, HIBADH, SND1, CLYBL, FASTKD4, IARS2, BAD, UNG, GSTZ1, PARK7, RMDN3, BCKDHB, SURF1, SLC25A22, IDH2, CLPP, SLC30A9, COX14, CMC1, HARS2, FAM185A, PPIF, ISCA1, MRPL18, SLC25A12, ECSIT, TARS2, YBEY, PREPL, FDX1, TSPO, DNAJA3, PGS1, MICU2, TRNT1, SARDH, PLGRKT, NT5DC3, NDUFA11, MRPL44, MIEF2, C5orf63, FASTKD3, NUBPL, MRPL23, BCL2, CYP11A1, MICU3, SUCLG2, NLN, SLC25A37, MRPS10, TOP3A, TRMT61B, SLC25A13, SDHAF2, MRPL47, MRPS26, GHITM, SPATA20, IDI1, UQCR10, NDUFA10, CPOX, GTPBP10, NDUFB2, TTC19, MCEE, LDHB, ACCS, MRS2, SERHL2, SPRYD4, FASTKD5, RHOT2, NDUFAF6, NT5DC2, COA6, PDK2, STARD7, COX18, TOMM7, DLST, BAK1, MTHFD1L, NDUFA7, SLC25A45, MTX1, ACADVL, TDRKH, MRPL50, CASP9, MRPS12, REXO2, UCP2, HSCB, CBR3, PXMP4, MRPL35, NDUFS6, MRPL28, BPHL, LIPT1, SUPV3L1, VDAC1, L2HGDH, MRPS14, GFM2, SLC25A46, UQCRH, GCAT, AIFM2, MTG1, DNM1L, MTIF3, NIT2, COMTD1, ACSM1, NUDT5, NUDT9, NDUFAF1, MRPL17, PDE12, NT5M, MRPL27, OXLD1, FAM162A, MRPS18C, NUDT2, COQ6, THEM5, MRPS25, UQCC1, NDUFS7, TUFM, MTRF1L, SLC25A30, MLYCD, MRPS31, FDPS, IDE, NOA1, SDHB, CMC2, HMGCL, OMA1, MRPL42, HTRA2, NADK2, TMEM143, AGPAT5, NUDT13, UQCRB, CISD1

Column: 12035_2025_5420_MOESM4_ESM.xlsx-UKB-b-6358_eQTL-Gene_symbol
Genes (842): PDE12, CLPX, TOMM5, FECH, MRPL54, BCL2L13, YRDC, AMACR, MRPL44, SLC25A16, ATAD3B, SUCLG2, NDUFS2, METTL4, PRIMPOL, ISCA1, SLC25A27, NFU1, NDUFV2, WARS2, COX16, MTG2, MTIF3, CLYBL, SLC25A26, C15orf61, BIK, ALDH7A1, BCAT2, SLC25A1, COX17, ACAT1, MRPS35, TXNRD2, TSFM, OGDH, SLC25A12, ECHS1, DCAKD, MPC1, MECR, MTRFR, NDUFB6, DHRS4, PIF1, NDUFB5, AGPAT4, SLC25A35, THEM5, CBR4, PTCD2, ISCU, MRPS22, BCL2L2, SND1, POLB, ALKBH7, METTL8, RMND1, MAVS, DLD, DNAJC15, PDE2A, CHCHD10, MRPS31, NAGS, SCO2, ABCD3, SLC25A25, PDSS1, STYXL1, SLC25A11, CISD1, GTPBP3, SLC25A42, DARS2, MUL1, CPT1C, NUDT13, TEFM, MTFMT, GATC, UNG, ACAD8, CEP89, MRPL24, ALAS1, LYRM4, ECSIT, AIFM3, PHB2, DNAJC30, FAM185A, COX10, HTRA2, MICU3, NARS2, TMEM205, HSPE1, MLYCD, NDUFAF7, MOCS1, HSCB, GATM, MRPL1, TST, MRPL42, YBEY, ACSL6, GLRX5, COA4, PNKD, HIGD2A, TMEM70, NUDT19, HIGD1A, PITRM1, NDUFA2, AARS2, LIPT2, MRPL43, BID, CCDC90B, MRPS26, TIMM10, PPOX, SLC25A46, SIRT3, MRPS10, NDUFAF1, METAP1D, ABHD10, HSDL2, COQ7, TRIAP1, COQ4, MRPL19, ASPNAT, SARS2, NDUFB1, PHYH, PTGR3, POLRMT, ACSF3, ALDH4A1, ABAT, HSD17B4, NDUFAF5, TMEM143, COX15, USP30, MPC2, MARS2, PCCB, PARK7, GPAM, TIMM50, NUBPL, PPTC7, NDUFC2, BAX, CRLS1, COX8A, NNT, EPHX2, TMEM126B, GFM2, GLS2, HADHA, TIMM9, COQ10B, MRPL55, LETMD1, C5orf63, MRPL20, CYB5R3, TFB1M, SLC25A38, MFN2, TIMM23, ALDH6A1, MTFR1, LYRM7, MRPL23, CHDH, HAGH, CLPB, SLC8B1, RSAD1, PANK2, SMIM8, ALDH3A2, AGPAT5, MTHFD2, MRPL38, ECHDC1, SLC25A24, PARL, DMPK, NDUFB10, HSD17B8, EARS2, UQCR10, MRPL50, TFB2M, UQCRH, MFF, PRDX3, MRPS24, CPT2, PMPCB, LRPPRC, ABHD11, ISOC2, ACOT13, DHRS1, TMEM65, NME4, ACADS, DTYMK, RARS2, ARF5, MRPL39, ADCK2, SMDT1, PDK4, NDUFS7, MUTYH, RTN4IP1, GPX1, SLC25A32, SYNJ2BP, NT5M, SETD9, MTX3, MRPL37, SLC25A3, D2HGDH, FHIT, MIEF2, MCEE, LDHB, DBT, ECH1, MIMS2, GFM1, SFXN1, FDX1, PARS2, PPA2, NSUN3, HSDL1, AKR7A2, TDRKH, BCL2L1, PTCD1, IDI1, COXFA4, TMEM14C, GPT2, GPD2, DBI, NIPSNAP3A, PRDX5, HEBP1, COQ9, TIMM21, ERAL1, IVD, MALSU1, C6orf136, SDHA, EXOG, TOMM7, SLC25A40, ALDH5A1, MCCC2, LIPT1, NDUFA11, NDUFB8, MRPL21, MTRF1, BOK, DAP3, HTATIP2, ELAC2, LYRM2, BPHL, PTPMT1, DLST, FIS1, ACSL1, MTPAP, NUDT2, TK2, SLC25A22, TRMT10C, MRPL52, MRPS33, IARS2, NT5DC2, FTH1, NIF3L1, NMNAT3, DNM1L, BCKDHA, MRPL47, SLC30A9, CASP8, MRPS23, BOLA1, LIG3, COMTD1, ECI2, TSPO, PNPT1, ACSS1, MICU2, MRPL28, COQ5, UQCC1, UCP2, NDUFA5, SURF1, AMT, NUDT5, MRPL18, CMC2, COMT, MGST3, TTC19, AASS, ECHDC2, PDP1, SLC25A23, ACADSB, SPHK2, COASY, NIT1, COA7, ACSF2, VDAC2, SFXN4, PRSS35, FOXRED1, PGAM5, PLGRKT, OXNAD1, NDUFAF6, AKAP10, TSTD1, MPST, SUCLA2, SDHAF1, ACAD10, DNLZ, ADCY10, SPIRE1, BBC3, MTHFD1L, CHCHD7, DHRS7B, OGG1, TRMT61B, TOMM40L, COA6, GPX4, PCCA, MRPL49, KGD4, APEX1, NTHL1, TIMCC, YARS2, ADCK5, SERHL2, NDUFA8, MRPS16, SOD1, THNSL1, SAMM50, FAM162A, MRPL17, MRPL13, FAHD1, SUCLG1, COX6B2, PDK2, TRMU, C1QBP, CMC1, NDUFS6, TOP3A, LONP1, STOML2, UQCRC1, MTIF2, NOA1, SDHAF2, NBR1, ACOT7, RPIA, NDUFAF4, TIMM44, TXNRD1, HIBCH, FASTKD2, HMGCL, DHTKD1, TCAIM, ACACA, SLC25A13, IFI27, ETFB, CLPP, GRHPR, ATPAF2, ACAD9, STOM, SPTLC2, TMEM186, PPIF, PTRH2, ETFA, ARL2, ACOT11, FASTKD4, SLC25A36, ALKBH1, AK3, NDUFA6, PLD6, MISO1, TFAM, RDH14, NDUFA10, HDHD3, MYO19, PICK1, OCIAD1, CKMT2, TRAP1, HINT1, ETHE1, CHCHD6, GUF1, ACAA1, COX19, TAMM41, MSRA, GSTK1, PAICS, HIBADH, SLC25A41, PGS1, FASTKD5, MTG1, UQCRC2, ECHDC3, PTGES2, NDUFA7, AIFM2, MRPL14, AHCYL1, SFXN5, IDE, SDR39U1, LAP3, PMAIP1, TMEM177, BLOC1S1, IDH3B, PMPCA, FPGS, PET100, QDPR, OXLD1, DCXR, GUK1, SLC25A4, NDUFA12, PXMP4, BCL2, TOP1MT, LARS2, BCL2A1, NDUFB9, ACAA2, ATAD1, MRPS12, MTHFS, CYC1, GSTZ1, MTX2, ME2, MRPS7, CPOX, UQCRB, NT5DC3, PRDX6, LYPLA1, CPT1B, ATAD3A, CRAT, GLDC, SDSL, SDHC, ACSS3, GCAT, EFHD1, MMAB, TRMT5, TARS2, MRPL27, STX17, XPNPEP3, MRPL35, AGK, TIMM17A, GHITM, COX5A, MRM1, MRPL22, ARMC10, MRPL9, CMPK2, ACADVL, MRPS6, ACACB, POLG2, SLC25A15, ECI1, MRPL34, COX18, DLAT, SOD2, GLOD4, MRPL36, MSRB2, SMIM20, MSRB3, NIT2, MRPL33, RAB24, MTCH1, PDSS2, MGST1, NSUN4, MRPL2, TIMMDC1, NIPSNAP1, PDF, STARD7, MRPS18C, SLC25A37, BCL2L11, NDUFA9, IMMP2L, MRPS21, DUT, NDUFAF3, SIRT5, MRPL4, GFER, NDUFS4, SLC25A28, RHOT1, MRPS15, MPV17L2, ADHFE1, AK4, BAK1, DNAJC4, EXD2, OAT, RMDN1, CHCHD5, PISD, LDHD, MRPL10, MIEF1, FASTKD1, POLG, VWA8, OPA1, ACSM1, MTCH2, MGME1, PDK1, CRYZ, FDXR, GRSF1, IBA57, ACLY, RPUSD4, COX6C, SUGCT, ENDOG, HARS2, PREPL, SPG7, SLC25A45, CYP24A1, UQCC2, MTRF1L, AK2, COX6B1, RDH13, NUDT6, MRPS25, MTFP1, CROT, DNAJA3, MRPL15, NSUN2, SUPV3L1, CAT, THG1L, MRPL51, MMAA, GLUD1, COQ10A, MRPL40, COX11, CHCHD3, DGUOK, DHODH, GCDH, IDH3A, LETM2, LYRM1, GPAT2, KMO, ABCB8, TIMM10B, MRPS11, MTX1, HADH, AKAP1, PDHX, CPT1A, MMADHC, NDUFC1, NDUFS1, SLC25A19, NIPSNAP3B, COX4I1, COA1, BAD, NME6, MRPS14, POLDIP2, GOLPH3, MRS2, MRPS9, ABCD2, NDUFA13, GDAP1, TIMM22, L2HGDH, NLRX1, AURKAIP1, PTCD3, NME3, MRPL16, SCP2, ATPAF1, ALDH1B1, LIAS, TOMM34, OXSM, ACOT2, ALDH18A1, PDHB, RPUSD3, OXCT1, OXR1, SNAP29, FARS2, AGMAT, SLC25A44, MTFR1L, PDPR, FASTKD3, MRPL45, SLC25A34, PINK1, UQCRQ, CBR3, REXO2, FDPS, MRPL53, PRELID1, BCS1L, CDK5RAP1, MFN1, TIMM13, FBXL4, TUFM, CYP27A1, IMMT, BDH1, MTO1, RHOT2, ALDH2, CHPT1, PRDX2, PUS1, MDH2, MIPEP, CYP11A1, NLN, SLC25A29, BCKDHB, YME1L1, MCL1, SDHB, FXN, ISCA2, HEMK1, SLC25A30, UCP3, SFXN2, NDUFAF2, RMDN3, NADK2, CARS2, COX14, DDX28, MCCC1, ACSM3, DECR1, QRSL1, PNPLA8, VDAC1, METTL17, RNASEH1, PPM1K, ALDH9A1, COQ3, PAM16, SHMT2, OCIAD2, MICU1, NUDT8, BCKDK, LYRM9, NDUFAB1, IDH2, CHCHD4, RBFA, OSBPL1A, SIRT4, BNIP3L, MRPS17, GRPEL2, CHCHD2, FASN, CCDC127, C8orf82, SPATA20, COA5, BNIP3, CASP9, CYB5B, METTL15, SPRYD4, AUH, NGRN, SUOX, MIMS1, OMA1, PUSL1, NDUFS5, CYCS, GRPEL1, BOLA3, THEM4, NDUFV3, PHB1, PCK2, SFXN3, TOMM20, TOMM22, LACTB, GLRX2, COX20, NDUFS8, MRPS18A, SLC25A51, GTPBP10, PNPO, DIABLO, AFG3L2, MRPL32, TXN2, CASP3, OXCT2, RFK, PYCR2, COX7A2L, NDUFB2, MRPL48, ACP6, NUDT9, BCO2, SCO1, COQ2, SARDH, MRPS30, SLC25A39, LACTB2, GOT2, ANGEL2, ADCK1, MRPL12, LYPLAL1, VARS2, GLS, TRIT1, NDUFB7, PCBD2, DNA2, EHHADH, ETFDH, SERAC1, MRPS34, ACCS, METTL5, HADHB, GSR, ME3, NDUFA3, DUS2, COQ6, CRY1, OXA1L, MTHFD2L, GLYCTK, TRNT1, ACADM, FASTK

Column: 12035_2025_5420_MOESM4_ESM.xlsx-UKB-b-6358_pQTL-probeID; 12035_2025_5420_MOESM4_ESM.xlsx-UKB-b-6358_pQTL-Gene_symbol
Genes (90): COQ7, ACOT13, ACADM, NIT2, MSRA, NME3, BCL2, METAP1D, MMUT, HEBP1, ACADSB, DBI, BID, C2orf69, AK2, LONP1, RIDA, FABP1, LACTB2, PRDX3, MCEE, GLRX5, ECHS1, AGXT, SUOX, MTIF3, CASP3, ACP6, CMC1, DECR1, ACAA1, CPOX, CHCHD10, NFU1, MECR, FXN, SDHB, FHIT, CA5A, PLSCR3, GRHPR, PARK7, DTYMK, UNG, QDPR, CHCHD6, TDRKH, BNIP3L, CKMT1A, CASP9, PRDX6, ARG2, BOLA1, GRPEL1, COMT, EPHX2, TST, MAVS, PRDX5, DCXR, GSR, SNAP29, HAGH, NUDT2, CAT, TIMM10, SCP2, HADH, ATP5IF1, GFER, CASP8, ALDH5A1, EFHD1, ECHDC3, SOD1, PRDX2, FDX1, HSDL2, CKMT1B, NUDT5, TXNRD1, SOD2, RTN4IP1, APEX1, PTGES2, NIT1, MTHFD2, IMMT, ECI2, FIS1

Column: 12035_2025_5420_MOESM5_ESM.xlsx-finngen_R10_C_STROKE_mQTL-Gene_symbol
Genes (707): GATM, NDUFA5, ALAS1, COX15, SPR, RAB24, NDUFS7, FXN, IMMT, TRMU, MTHFD2, ISOC2, HPDL, SLC25A28, TRIT1, SLC30A9, SPG7, NDUFV2, ETHE1, NDUFA13, AURKAIP1, MRPL38, AKR1B10, NDUFA7, MCU, MFN2, LACTB, CKMT2, MPV17, SPATA20, CPT1C, MTFMT, FASTKD5, NFU1, OXCT1, DNAJC19, CHCHD5, SLC25A23, GRPEL1, DNA2, HAGH, GPX4, COQ10B, RPUSD4, PRDX5, POLRMT, SFXN2, COQ6, COX5A, GOLPH3, ECHDC3, BCKDK, BNIP3, GDAP1, GCDH, SLC25A26, GUK1, GLS2, GPT2, PMAIP1, ATAD1, BLOC1S1, PISD, MGST3, ACSL1, ABCD3, DHRS1, BOLA1, MTO1, PRDX2, MLYCD, SLC25A40, ACAD8, RPUSD3, TFB1M, RDH13, TRMT1, MRPS25, MRPL9, SPHKAP, ME2, HSDL1, LYRM1, MTCH1, NLN, SLC25A21, GRHPR, OGDH, MSRB2, ACAT1, SFXN1, MRPL40, THG1L, SIRT4, AGXT, POLG2, ECHDC2, MCL1, ABCB10, SLC25A48, SFXN4, DNAJC4, SHMT2, PTCD2, NT5M, TIMM10, MRPL23, HINT1, NIPSNAP1, MTHFD1L, IFI27, ALDH9A1, ADCK2, PDE2A, MRPS5, FABP1, MRPL17, C1QBP, SNAP29, ENDOG, MIMS1, PARL, MRPL27, MRPL44, HADHB, CMC1, NSUN4, SLC25A38, MIMS2, NDUFB6, IVD, ALDH4A1, MGST1, NDUFS2, TOMM6, FAHD1, AKAP1, MRM1, MRPL55, MTPAP, PICK1, CAT, UCP2, LDHAL6B, CASP3, TOP1MT, TOMM7, SLC25A45, MRPS27, SPRYD4, BNIP3L, ABHD10, COX6A2, PUS1, PCK2, MRPS14, LETMD1, RNASEH1, CPOX, MPV17L2, MRPS18B, ABAT, PCBD2, DNAJC11, ACACB, RSAD1, SLC25A46, COQ9, MRPS2, SDHAF1, SIRT3, TRUB2, IDE, PTCD1, LYRM2, UQCRQ, MMADHC, SLC25A4, TOMM20, OPA3, ALDH1L1, ACP6, HAO2, COX7B2, UQCR10, VPS13D, FDX1, BCAT2, PDSS2, AKAP10, LETM2, LARS2, COQ3, NDUFS8, PRSS35, MRPL32, OGDHL, EXOG, BBC3, SLC25A42, CHCHD1, DMPK, PINK1, TRNT1, DMGDH, LIAS, DHRS7B, STARD7, ME3, MRPS26, UQCRB, RHOT2, SOD2, SLC25A29, MRPL18, MRPS9, MRPS15, TMEM11, NIT1, OGG1, CYB5R3, RARS2, TSFM, C6orf136, CHCHD3, RFK, VDAC1, CYB5B, ISCA1, ASPNAT, DLAT, ARF5, EPHX2, COX4I2, MRRF, SLC25A37, OCIAD2, FASN, DNAJC30, TIMM22, AMACR, QDPR, MRPS33, LYRM7, MRS2, NME3, OPA1, BIK, COX6B2, PPA2, ALKBH7, NDUFAF1, ETFA, ACADS, LRPPRC, FBXL4, IDH3A, CRYZ, PDHA2, ATAD3A, OAT, PRELID2, AK4, STYXL1, HEBP1, PHYH, TIMM17A, OMA1, MCCD1, SLC25A24, AUH, NUDT19, DHRS2, HADHA, TXNRD1, SCP2, C5orf63, THNSL1, THEM4, LIPT2, HTATIP2, DCAKD, PPOX, FECH, MTIF2, CASP9, PNPT1, MRPS11, NEU4, CMPK2, PDP1, MCCC1, BCKDHA, LDHD, BCL2L1, PET117, AGPAT4, MRPL13, FASTK, ELAC2, ABHD11, NDUFA12, HSD17B8, DCXR, SURF1, OXCT2, CYP24A1, RMND1, FKBP8, PDK2, MCCC2, MRPS35, UCP1, CHPT1, SDSL, FASTKD4, SDHA, NUDT13, GCAT, GLDC, NDUFB9, MRPS24, POLDIP2, TIMMDC1, OXR1, NDUFA6, COX11, TSTD1, ACSF2, SLC25A41, CPT2, METAP1D, SDHAF2, SARS2, LIG3, CYP11B1, SARDH, ALDH1L2, MTHFS, ACSM3, CISD1, VARS2, CPT1A, CRLS1, MTIF3, NDUFAF4, CEP89, NDUFA2, DGUOK, BAK1, PPIF, NDUFB2, TMEM70, ALDH6A1, FKBP10, SLC25A47, ACAD9, STX17, NT5DC2, NME6, RTN4IP1, LONP1, NT5DC3, ALDH7A1, DLD, TDRKH, TXNRD2, NTHL1, CYP11A1, CCDC90B, AGMAT, SND1, OXNAD1, PMPCB, PPM1K, UCP3, PRELID1, GLOD4, CA5A, COQ5, CPT1B, PGS1, NAGS, ABCD2, LYRM4, AGXT2, GRPEL2, GLS, NUDT8, CHCHD2, ACSL6, ACACA, IBA57, IDH3B, SDR39U1, SFXN5, SDHC, NDUFS5, DNAJC15, CBR3, COQ7, SLC25A13, SLC25A33, PYCR2, DHX30, EXD2, FLAD1, HINT3, MRPL47, COX7A1, ADCY10, PCCA, AGK, COX8C, FTMT, FTH1, LETM1, ACSM1, CASP8, TIMM50, METTL5, MRPL10, DNLZ, EFHD1, MISO1, TRIAP1, ECI2, BAX, SLC25A18, BOK, GLRX5, ACADVL, TOMM5, PMPCA, AIFM3, TFAM, CISD3, MRPL43, HDHD3, DHODH, ALDH5A1, RBFA, IDI1, SPHK2, COXFA4, NDUFA10, MSRB3, LYPLAL1, SDHB, CHCHD6, SLC25A16, GOT2, ACCS, MUL1, CHCHD4, TMEM65, UQCR11, NLRX1, AGPAT5, NIT2, HMGCL, D2HGDH, MRPL19, L2HGDH, NME4, AIFM2, NDUFA11, FPGS, AK3, IDH2, ATPAF1, NDUFA9, MRPL16, PPTC7, CARS2, SUCLG1, ACOT13, FARS2, TMEM177, COX10, ECHS1, PLSCR3, MRPL24, C2orf69, MRPL20, HSPA9, WARS2, ALDH1B1, NSUN2, TSPO, LDHB, CCDC127, BDH1, MRPL15, GPAM, GTPBP10, UQCRH, SLC25A15, AMT, ACSS3, RPIA, PDE12, MRPS23, TOMM34, DECR1, NIPSNAP3B, MRPS6, GADD45GIP1, METTL4, MTRFR, ACADM, NARS2, PDHX, NIF3L1, C8orf82, OSBPL1A, PTGR3, GTPBP3, COQ10A, ECHDC1, OXA1L, TEFM, COX19, PTRH1, PRDX3, ISCA2, SLC25A1, QTRT1, MRPL33, MMAB, MRPL1, BCL2L10, MRPL36, COQ2, ETFB, TIMM13, TRAP1, SLC25A27, SUCLA2, SLC25A25, SLC25A30, MDH2, NIPSNAP3A, MSRA, FAM162A, SERHL2, CLYBL, TXN2, MRPS21, DARS2, MRPS17, ADCK5, NBR1, CBR4, NMNAT3, ECH1, PITRM1, MRPL37, ACOT11, COX16, MRPL52, MTFR1, SLC25A10, CYP11B2, COASY, MRPL42, MCAT, PDF, MRPL28, REXO2, GLYAT, SPATA19, YBEY, ISCU, POLG, BOLA3, MRPL48, COMT, AASS, TK2, DBI, SUCLG2, STOM, ATAD3B, GFM1, MRPL54, PC, HSD17B4, CCDC51, PXMP4, MACROD1, PDP2, ACLY, ADCK1, SLC25A36, BCL2A1, TIMCC, SLC25A44, NDUFB4, ABCB8, UQCRFS1, PDK1, NNT, PDHB, UQCC4, PANK2, BCO2, MRPL34, SIRT5, PRODH, PIF1, ACSF3, LAP3, MRPL41, MRPS18A, BCL2L11, SLC25A19, BCL2, NDUFS3, SPIRE1, CLPP, CLPB, MRPL21, FHIT, GUF1, MOCS1, NDUFC1, ACSM5, ACOT2, RDH14, BCKDHB, COX4I1, METTL8, ALDH2, SLC25A34, PGAM5, HTRA2, FIS1, TRMT61B, ALDH18A1, ACADSB, ACOT7, PHB1, NDUFC2, HMGCS2, TTC19, NDUFS6, MTX2, MTFP1, GPX1, CRAT, GSR, GHITM, MTG1, MRPS10, MRPL46, ARG2, CS, SLC25A39, PDSS1, TAMM41, PREPL, PNKD, PDK4, AADAT, HIBADH, SCO2, COX7A2L, MRPL51, CYP27A1, THEM5, COMTD1, TARS2, COX7A2, TIMM44, PARK7, TST, SUOX, NOA1, ABCB6, HADH, ECI1, METTL17, SAMM50, DNM1L, DHRS4, NDUFB1, PAM16, GPD2, PLD6, CYC1, NDUFV3, ACSS1, SPTLC2, GLRX2, ALDH3A2, MRPL4, CROT, SDHD, TMEM186, RHOT1, PARS2, AKR7A2, COX17, ECSIT, TOMM40L, ADHFE1

Column: 12035_2025_5420_MOESM5_ESM.xlsx-finngen_R10_C_STROKE_eQTL-probeID
Genes (835): FASTKD2, IMMP2L, GLRX2, PDK2, SDHA, MRPS35, HAGH, NDUFA8, PDE2A, NME3, MFF, ATAD1, ACSL1, TMEM205, SERAC1, MIEF2, HIBADH, SDHAF1, ASPNAT, UQCC1, BID, MECR, NGRN, AARS2, C5orf63, TRIT1, TCAIM, TIMM10B, MCL1, XPNPEP3, ACACB, HSD17B4, BOK, IDI1, MRPL38, MRPL21, ACADSB, FECH, MRPL16, HEMK1, GTPBP10, CYP24A1, AKAP10, PITRM1, MRPL41, AASS, MTX3, MTX2, OXR1, CLPB, MUTYH, NNT, AK2, SND1, PPIF, PARK7, WARS2, ISCU, DIABLO, MRPL33, ALKBH1, PYCR2, CPOX, YME1L1, NUDT19, PIF1, GLYCTK, DECR1, MRPL49, UQCR10, RDH14, PUS1, ABCD2, TIMM13, RHOT2, PISD, TRMU, COA1, MTCH1, AMACR, MRPS18C, CLPX, GPAT2, PTRH2, RFK, SMDT1, CLYBL, CAT, PRDX2, METAP1D, DBI, SUCLA2, PDK1, IFI27, SPTLC2, ACLY, TK2, ALAS1, SMIM20, PREPL, HIBCH, SLC25A37, SPHK2, ME2, PLGRKT, MGST1, GPX1, TOMM40L, MTHFS, DNAJC15, MRPL55, PMPCA, NDUFAF6, POLDIP2, CHCHD10, MTFR1L, SFXN2, HADHA, AK4, MTIF2, COQ9, SLC25A26, UQCC2, POLG, PCBD2, HTRA2, CYB5R3, PDPR, ETFDH, MRPS34, CHCHD7, NDUFA3, AUH, FASN, ACSF3, HARS2, BCKDK, NDUFS1, NADK2, MRPL32, IDH2, MTRF1L, SLC25A25, ACSF2, NDUFA11, MICU3, MRPL13, ALKBH7, FASTKD3, SLC30A9, SIRT5, TXN2, FDX1, SDHB, NDUFA2, NIPSNAP3B, LYRM9, PDK4, NIPSNAP1, NDUFV3, MRPL35, AGPAT5, LAP3, THEM4, BCL2L13, MRPS30, GFER, ACAA2, NOA1, LETMD1, TSTD1, EHHADH, FIS1, CEP89, MISO1, ACSS1, MRPL4, ISCA1, UCP2, HIGD1A, PUSL1, SLC25A40, MTHFD1L, MRPL50, MRPL28, FXN, MCEE, NDUFS5, PPTC7, MRPS24, PCCA, NDUFB10, TOMM7, NDUFB7, NDUFA12, CISD1, SLC25A35, NDUFAF7, SLC25A24, BPHL, NDUFB5, ECHDC3, SLC25A28, NDUFS4, IMMT, STYXL1, BLOC1S1, PPM1K, SIRT4, ACAA1, SLC25A27, MRPL54, TIMM21, RTN4IP1, VDAC1, LYRM7, VWA8, BCL2L11, PAM16, THNSL1, DARS2, YBEY, GSR, DLST, MRPL51, MGST3, GPD2, FBXL4, EPHX2, MRPL1, DDX28, NDUFA7, PDSS1, HSD17B8, DUS2, ACCS, COA4, MRPL22, HSDL1, ISCA2, MRPL47, MRPL43, ME3, NT5DC3, NDUFAF4, MIMS2, CPT1B, GFM1, MRPL23, LIPT2, ECI1, DHRS1, MRPL24, COQ10A, SFXN5, PDHX, TRMT5, DNAJC4, MRPL42, RPUSD4, OCIAD2, SLC25A39, LRPPRC, SPG7, LDHB, PTCD2, BCL2, BIK, SLC25A41, TIMM22, SOD1, COA6, DNM1L, APEX1, MRPL18, SDR39U1, GUK1, MRPL2, CLPP, DUT, PTGES2, IARS2, SDHC, YARS2, ACADS, ABCB8, NDUFA13, ACOT7, ADCY10, MTFP1, ECHS1, FDXR, NUDT8, MPST, HTATIP2, MRPL15, CMC2, CRAT, GCAT, SARS2, SNAP29, CKMT2, METTL17, COASY, MRPL39, L2HGDH, TAMM41, NLRX1, TIMM10, ERAL1, AIFM2, GLRX5, TSFM, DGUOK, PDHB, MRPL40, SLC25A3, RPIA, TIMM44, HMGCL, MAVS, BNIP3L, SDSL, BCKDHA, MTHFD2, NUDT6, NDUFV2, RMND1, SCO1, UQCRQ, TMEM186, COX19, DCAKD, CPT1A, MRPL44, MTX1, RAB24, BCL2A1, COX4I1, ARF5, PXMP4, ALDH2, TSPO, AIFM3, COQ4, ACOT2, GRSF1, BAD, COX15, COQ3, AGK, TUFM, GATM, BOLA3, TARS2, METTL15, ACAT1, BCL2L2, PICK1, LACTB, ATAD3A, NSUN2, MTHFD2L, TIMM50, RMDN1, BOLA1, ECSIT, TXNRD1, MIEF1, MRPL36, MICU2, MUL1, GUF1, MIMS1, METTL4, COQ7, PTCD1, ALDH5A1, NDUFB1, NDUFAF5, ACAD9, NMNAT3, CBR3, TTC19, CYC1, VARS2, CRY1, OMA1, DHTKD1, SURF1, ABCD3, SLC8B1, NARS2, AGMAT, MFN1, PDE12, ADCK2, SLC25A32, DLAT, FDPS, COX10, TMEM14C, COMTD1, SLC25A15, MRPS11, NT5DC2, COX20, BCL2L1, POLB, COMT, PRDX5, MRPS16, CHDH, SPRYD4, TDRKH, SLC25A29, REXO2, MRPL20, CDK5RAP1, ABAT, ALDH6A1, TMEM65, SMIM8, FASTKD5, CYCS, PHYH, IDH3B, PDSS2, MMAA, MDH2, GPT2, OSBPL1A, SLC25A11, STOM, ACADM, TOP1MT, ACSM3, HIGD2A, COX5A, BCO2, CYP27A1, BAK1, THG1L, PLD6, ECI2, MTO1, EXD2, MGME1, LYRM4, PDF, SUCLG2, PGAM5, RBFA, ATAD3B, TOMM20, PCK2, UQCRC2, COQ5, NDUFA10, SLC25A34, UQCRH, GPX4, UQCRC1, UNG, STOML2, RMDN3, CHCHD6, EARS2, FAHD1, FASTKD1, SLC25A42, LARS2, MRPS25, NDUFS7, ARMC10, MTG2, COX11, ECHDC2, FHIT, CPT2, COX6B2, MRPS14, ACP6, TMEM177, CASP3, CHCHD2, ETFA, POLG2, DBT, OGG1, ECHDC1, MRPL27, LACTB2, PANK2, SLC25A19, ECH1, ALDH18A1, NTHL1, ACSS3, PMAIP1, MRPS22, LYPLA1, GLOD4, CASP8, MIPEP, MRPS15, NUDT2, MICU1, GLDC, MSRB2, COX6B1, NDUFS2, IDH3A, PDP1, ELAC2, SYNJ2BP, EXOG, FASTKD4, CCDC127, NDUFAF1, TIMM9, PRDX3, FAM162A, TOMM22, EFHD1, DNAJA3, ABHD10, MRPL19, AKR7A2, PNPLA8, GOLPH3, CHCHD5, DLD, GTPBP3, MRPL17, OCIAD1, YRDC, TIMM17A, SLC25A38, LIAS, SLC25A51, USP30, SUOX, CROT, ALDH7A1, LYPLAL1, DNA2, SETD9, MRPL12, MRPL10, COX14, TRMT61B, MTCH2, DTYMK, NDUFA5, FTH1, NDUFC2, FAM185A, TFAM, TFB2M, OXNAD1, TOMM34, IBA57, ANGEL2, ALDH1B1, DNAJC30, NDUFB6, HDHD3, AMT, NDUFB2, OPA1, MRPL14, MRPS26, GCDH, NSUN4, SERHL2, OGDH, COX17, GHITM, CHCHD4, MRS2, SPIRE1, ACADVL, PINK1, GOT2, MRPL48, SUCLG1, SLC25A13, TEFM, TIMCC, CBR4, GLUD1, SLC25A30, HSDL2, MOCS1, DNLZ, MRPL37, SDHAF2, MRPL53, MRPS7, HADHB, DHRS4, SCP2, SLC25A36, LYRM1, STX17, MTFR1, ADHFE1, PCCB, ATPAF1, ACSL6, VDAC2, BCKDHB, IVD, D2HGDH, ENDOG, SLC25A23, AHCYL1, SLC25A45, PTCD3, OXCT2, CPT1C, C15orf61, PPOX, RPUSD3, MARS2, ALDH4A1, MTRFR, SFXN1, GRPEL2, TRNT1, SLC25A44, NIT2, CYB5B, NDUFAF3, HINT1, MTRF1, CMPK2, MALSU1, ACSM1, LIG3, LYRM2, NUBPL, TMEM143, MCCC2, AKAP1, GLS2, OXSM, SUPV3L1, BBC3, TST, AURKAIP1, PRDX6, ADCK5, DHODH, PHB1, NAGS, MPC2, NME6, TOP3A, COX7A2L, COQ10B, CMC1, ATPAF2, ACOT11, SIRT3, TIMMDC1, AGPAT4, OXCT1, MCCC1, MMAB, DAP3, MRPS17, C8orf82, NIF3L1, MRPS31, ETHE1, CRYZ, BCAT2, PMPCB, NUDT13, MRPS12, GSTZ1, COX16, NDUFAB1, SLC25A16, NSUN3, AK3, SHMT2, CCDC90B, LDHD, THEM5, GSTK1, SLC25A4, MRPS23, MPV17L2, MRPS33, MMADHC, SUGCT, MRPL52, GRPEL1, DMPK, NUDT9, COX18, MTIF3, HSCB, COXFA4, PAICS, MRPS18A, COQ6, NIT1, DCXR, NDUFB9, NDUFA9, CARS2, SAMM50, QDPR, ISOC2, AFG3L2, PNPO, PRIMPOL, PNKD, PRELID1, TMEM126B, MRPS6, ADCK1, MRPL34, RARS2, HADH, RSAD1, MTG1, NT5M, ARL2, SLC25A22, CHCHD3, PARS2, SLC25A1, FPGS, NME4, ALDH9A1, KGD4, TMEM70, NLN, NDUFC1, ALDH3A2, UQCRB, PET100, C1QBP, NIPSNAP3A, C6orf136, GDAP1, TRIAP1, FOXRED1, GFM2, LETM2, KMO, OAT, MSRB3, COQ2, METTL5, MSRA, FASTK, UCP3, OXLD1, MPC1, CRLS1, CASP9, RHOT1, BDH1, NDUFA6, ACAD8, ABHD11, BAX, PTGR3, OXA1L, RNASEH1, METTL8, NUDT5, MRPS10, LONP1, NDUFS8, MTFMT, CHPT1, ETFB, BNIP3, TXNRD2, SLC25A12, SARDH, FARS2, SFXN4, RDH13, MLYCD, MFN2, NDUFS6, MRPS9, NDUFB8, GPAM, HSPE1, COA5, PGS1, PTPMT1, PPA2, SFXN3, GATC, TRMT10C, MTPAP, TFB1M, STARD7, PRSS35, ACOT13, LIPT1, BCS1L, TOMM5, NFU1, NBR1, SPATA20, DHRS7B, PARL, COX8A, HEBP1, PHB2, GRHPR, POLRMT, MRPL9, COX6C, NDUFAF2, COA7, CYP11A1, ACAD10, QRSL1, TRAP1, IDE, GLS, PNPT1, SLC25A46
